Paper: PMC9156403
Source: Rummagene, which extracts columns of genes from supplementary tables. Genes are given as human symbols even where the study used another organism, and not in the table's order.

Column: 41380_2022_1525_MOESM6_ESM.xlsx-Table_S12-Unnamed_2
Caption: gene organized by cluster. Additional results for other cell types can be found in **Supplemental Tables**  Supplemental Tables
Genes (296): ABCA9, ABCB4, ABCG1, ABI1, ABR, ACY1, ADD3, ADPRH, AFF3, AGPAT5, AHI1, AK6, ALG13, AMFR, ANKRD10, ANXA2, APBB2, APOD, ARHGAP17, ARHGAP24, ARHGAP44, ATP2A3, ATXN1, ATXN3, BANK1, BCAR3, BCAS3, BEND4, BLK, BLNK, BMF, BTN2A2, CABLES1, CANX, CARS2, CBY1, CCDC106, CCDC32, CCDC50, CCDC88A, CD200, CD22, CD37, CD79A, CD79B, CD81, CD82, CD84, CDKN2A, CEP57, CHDH, CHID1, CHKA, CLMB, CLNK, CNTNAP2, COPS7A, CORO2B, CPEB1, CR2, CREB3L2, CRIP1, CSF3R, CTLA4, CXXC5, DCLRE1C, DCTN2, DDR1, DDX49, DENND5B, DEPDC5, DERA, DGKA, DHX57, DLD, DMD, DNAAF5, DNMBP, DPP4, DTX1, DUS1L, EAF2, EBF1, EGR3, ENTPD6, ETFA, FAABTP, FAM111B, FAM114A2, FAM169A, FAM3C, FARP1, FARP2, FAXDC2, FBXO10, FCER2, FCMR, FCRLA, FILIP1L, FIP1L1, FMOD, FOXK2, FOXP1, GART, GATM, GDF7, GGA1, GIPC1, GPRASP3, GSTM1, GSTZ1, H2BC12L, HDAC6, HDAC9, HECTD2, HERPUD1, HLA-DMA, HLA-DOB, HLA-DPB1, HLA-DQA1, HS3ST1, HSPA8, ID3, IGF2BP3, IGFBP4, IGSF3, IKZF3, INPP5F, IRAG2, ITGA3, JADE3, KCNG1, KCNH8, KIF22, KIF27, KLF8, KLK4, KMO, KRT18, L1CAM, LARGE1, LHPP, LIME1, LIN54, LMO2, LMO7, LRRC28, LRRC34, MACROD2, MAGED1, MAP2, MARCHF3, MBD4, MCFD2, MCM6, MDH1, MEI1, METTL3, METTL8, MFAP3, MIER3, MIS12, MLH1, MLST8, MPND, MRPL22, MRPL34, MRPL9, MS4A1, MVK, MXRA7, MYB, MYO1E, MZB1, NAGPA, NBDY, NBPF3, NEIL1, NELFA, NFATC1, NGLY1, NIBAN3, NME7, PAX9, PCDH9, PDXDC1, PEBP1, PELI3, PIK3R1, PKIG, PLEKHG1, PMEPA1, PNOC, POLR2H, PON2, POU2AF1, PPIL2, PPP3CC, PRPSAP2, PSD3, PSMC3, PSMD11, PSTPIP1, PTPRCAP, PTPRO, PTPRQ, RAB40B, RABAC1, RABL2B, RALGPS2, RASGEF1B, RASGRF1, RASGRP3, RIPOR1, ROR1, RPA2, RPL18, RPLP0, RPRD1A, RPUSD3, RRM1, RUFY2, SAMD9L, SCN3A, SEC23IP, SEPTIN10, SF3B3, SH3BP5, SH3PXD2A, SHF, SIK1, SLC25A17, SLC48A1, SLC50A1, SMARCC2, SMIM30, SNX4, SOBP, SPIB, SPIDR, SSC5D, STAP1, STAT6, SUMF2, SUN1, SUPT5H, SYNPO, TCF4, TCL1A, TCTN1, THOC1, TIA1, TIAM2, TMCC2, TMEM116, TMEM94, TNFRSF13B, TOP6BL, TRAF3IP3, TRAF4, TSBP1, TSPAN13, TSPAN31, TSPOAP1, TTN, TUT4, UBR4, UEVLD, UGT8, USP36, USP40, VOPP1, VPREB3, VPS13A, VWA3B, WDR41, WNT16, WNT3, WNT5B, XRCC4, ZBP1, ZDHHC16, ZDHHC23, ZFYVE19, ZFYVE26, ZMYND11, ZNF410, ZNF540, ZNF610, ZNF644, ZNF772, ZNF790, ZNF860, ZNF875, ZSWIM5, ZWINT

Column: 41380_2022_1525_MOESM6_ESM.xlsx-Table_S12-Unnamed_3
Caption: gene organized by cluster. Additional results for other cell types can be found in **Supplemental Tables**  Supplemental Tables
Genes (295): ABCA9, ABCB4, ABCG1, ABI1, ABR, ACY1, ADD3, ADPRH, AFF3, AGPAT5, AHI1, ALG13, AMFR, ANKRD10, ANXA2, APBB2, APOD, ARHGAP17, ARHGAP24, ARHGAP44, ATP2A3, ATXN1, ATXN3, BANK1, BCAR3, BCAS3, BEND4, BLK, BLNK, BMF, BTN2A2, C2orf81, CABLES1, CANX, CARS2, CBY1, CCDC106, CCDC32, CCDC50, CCDC88A, CD200, CD22, CD37, CD79A, CD79B, CD81, CD82, CD84, CDKN2A, CEP57, CHDH, CHID1, CHKA, CLMB, CLNK, CNTNAP2, COPS7A, CORO2B, CPEB1, CR2, CREB3L2, CRIP1, CSF3R, CTLA4, CXXC5, DCLRE1C, DCTN2, DDR1, DDX49, DENND5B, DEPDC5, DERA, DGKA, DHX57, DLD, DMD, DNAAF5, DNMBP, DPP4, DTX1, DUS1L, EAF2, EBF1, EGR3, ENTPD6, ETFA, FAABTP, FAM111B, FAM114A2, FAM169A, FAM3C, FARP1, FARP2, FAXDC2, FBXO10, FCER2, FCMR, FCRLA, FILIP1L, FIP1L1, FMOD, FOXK2, FOXP1, GART, GATM, GDF7, GGA1, GIPC1, GPRASP3, GSTM1, GSTZ1, H2BC12L, HDAC6, HDAC9, HECTD2, HERPUD1, HLA-DMA, HLA-DOB, HLA-DPB1, HLA-DQA1, HS3ST1, HSPA8, ID3, IGF2BP3, IGFBP4, IGSF3, IKZF3, INPP5F, IRAG2, ITGA3, JADE3, KCNG1, KCNH8, KIF22, KIF27, KLF8, KLK4, KMO, KRT18, L1CAM, LARGE1, LHPP, LIME1, LIN54, LMO2, LMO7, LRRC28, LRRC34, MACROD2, MAGED1, MAP2, MBD4, MCFD2, MCM6, MDH1, MEI1, METTL3, METTL8, MFAP3, MIER3, MIS12, MLH1, MLST8, MPND, MRPL22, MRPL34, MRPL9, MS4A1, MVK, MXRA7, MYB, MYO1E, MZB1, NAGPA, NBPF3, NEIL1, NELFA, NFATC1, NGLY1, NIBAN3, NME7, PAX9, PCDH9, PDXDC1, PEBP1, PELI3, PIK3R1, PKIG, PLEKHG1, PMEPA1, PNOC, POLR2H, PON2, POU2AF1, PPIL2, PPP3CC, PRPSAP2, PSD3, PSMC3, PSMD11, PSTPIP1, PTPRCAP, PTPRO, PTPRQ, RAB40B, RABAC1, RABL2B, RALGPS2, RASGEF1B, RASGRF1, RASGRP3, RHEX, RIPOR1, ROR1, RPA2, RPL18, RPLP0, RPRD1A, RPUSD3, RRM1, RUFY2, SAMD9L, SCN3A, SEC23IP, SF3B3, SH3BP5, SH3PXD2A, SHF, SIK1, SLC25A17, SLC48A1, SLC50A1, SMARCC2, SMIM30, SNX4, SOBP, SPIB, SPIDR, SSC5D, STAP1, STAT6, SUMF2, SUN1, SUPT5H, SYNPO, TAF9, TCF4, TCL1A, TCTN1, THOC1, TIA1, TIAM2, TMCC2, TMEM116, TMEM94, TNFRSF13B, TOP6BL, TRAF3IP3, TRAF4, TSBP1, TSPAN13, TSPAN31, TSPOAP1, TTN, TUT4, UBR4, UEVLD, UGT8, USP36, USP40, VOPP1, VPREB3, VPS13A, VWA3B, WDR41, WNT16, WNT3, WNT5B, XRCC4, ZBP1, ZDHHC16, ZDHHC23, ZFYVE19, ZFYVE26, ZMYND11, ZNF410, ZNF540, ZNF610, ZNF644, ZNF772, ZNF790, ZNF860, ZNF875, ZSWIM5, ZWINT

Column: 41380_2022_1525_MOESM6_ESM.xlsx-Table_S13-Unnamed_2
Caption: gene organized by cluster. Additional results for other cell types can be found in **Supplemental Tables**  Supplemental Tables
Genes (129): ABCB4, ABR, ACSM3, ACY1, ADTRP, AFF3, AGR2, AK6, ANKLE1, APBB2, ARHGAP24, ARHGAP44, ATXN1, BCAR3, BLK, CABLES1, CCDC50, CCDC88A, CD200, CD22, CD37, CD72, CD79A, CD79B, CD82, CDK14, CELSR1, CLMB, CNTNAP2, CORO2B, CR2, CRIP1, CTLA4, CXXC5, CYB561A3, DARS2, DIS3, DNMBP, DSP, DTX1, DTX3, DUS1L, EAF2, EBF1, EGR2, ENTPD6, EZR, FAM169A, FARP1, FCER2, FCMR, GDF7, GFOD1, HDAC9, HECTD2, HERPUD1, HLA-DOB, HS3ST1, ID3, INPP5F, ITPKA, KCNAB1, KCNG1, KCNH8, LCN10, LHPP, LIME1, LTB, MAP6, MTCL2, MTMR11, MYO1D, MYO1E, MZB1, NBPF3, NIBAN3, NMT2, NSMCE1, OPN3, PCDH9, PLEKHG1, PLPP3, PMEPA1, PRRC2A, PTPRCAP, QDPR, RALGPS2, RASGRF1, RASGRP3, RBP1, RHOBTB2, ROR1, RPA2, SAMD9L, SDK2, SEPTIN10, SETBP1, SH3PXD2A, SHMT2, SMURF1, SNX8, SOBP, SOWAHC, SPIB, STAP1, SWAP70, SYNPO, TCL1A, TEAD2, THRAP3, TIMELESS, TMED8, TNFRSF13B, TSBP1, TSPAN13, TSPOAP1, USP36, USP40, VWA3B, WNT10A, WNT16, WNT3, XRCC4, ZDHHC21, ZFYVE26, ZNF644, ZNF860, ZNF875, ZSWIM5

Column: 41380_2022_1525_MOESM6_ESM.xlsx-Table_S13-Unnamed_3
Caption: gene organized by cluster. Additional results for other cell types can be found in **Supplemental Tables**  Supplemental Tables
Genes (128): ABCB4, ABR, ACSM3, ACY1, ADTRP, AFF3, AGR2, ANKLE1, APBB2, ARHGAP24, ARHGAP44, ATXN1, BCAR3, BLK, CABLES1, CCDC50, CCDC88A, CD200, CD22, CD37, CD72, CD79A, CD79B, CD82, CDK14, CELSR1, CLMB, CNTNAP2, CORO2B, CR2, CRIP1, CTLA4, CXXC5, CYB561A3, DARS2, DIS3, DNMBP, DSP, DTX1, DTX3, DUS1L, EAF2, EBF1, EGR2, ENTPD6, EZR, FAM169A, FARP1, FCER2, FCMR, GDF7, GFOD1, HDAC9, HECTD2, HERPUD1, HLA-DOB, HS3ST1, ID3, INPP5F, ITPKA, KCNAB1, KCNG1, KCNH8, LCN10, LHPP, LIME1, LTB, MAP6, MTCL2, MTMR11, MYO1D, MYO1E, MZB1, NBPF3, NIBAN3, NMT2, NSMCE1, OPN3, PCDH9, PLEKHG1, PLPP3, PMEPA1, PRRC2A, PTPRCAP, QDPR, RALGPS2, RASGRF1, RASGRP3, RBP1, RHOBTB2, ROR1, RPA2, SAMD9L, SDK2, SETBP1, SH3PXD2A, SHMT2, SMURF1, SNX8, SOBP, SOWAHC, SPIB, STAP1, SWAP70, SYNPO, TAF9, TCL1A, TEAD2, THRAP3, TIMELESS, TMED8, TNFRSF13B, TSBP1, TSPAN13, TSPOAP1, USP36, USP40, VWA3B, WNT10A, WNT16, WNT3, XRCC4, ZDHHC21, ZFYVE26, ZNF644, ZNF860, ZNF875, ZSWIM5

Column: 41380_2022_1525_MOESM6_ESM.xlsx-Table_S14-Unnamed_2
Caption: gene organized by cluster. Additional results for other cell types can be found in **Supplemental Tables**  Supplemental Tables
Genes (215): ABCA9, ABCG1, ACY1, ADAMTS6, ADD3, ADTRP, AEBP1, AFF3, AHNAK2, ALDH5A1, AMFR, ANGEL1, AP1S3, APOD, ARHGAP24, ARHGAP44, ARHGEF10, ATXN1, BANK1, BCAR3, BCAS3, BCL2, BEND4, BICD1, BKGD, BLK, BLNK, CACNB2, CAMK2D, CARS2, CCND1, CD200, CD22, CDCA7L, CDK14, CDK5RAP1, CELSR1, CERS4, CFAP410, CFAP70, CLMB, CLNK, CNTNAP1, CNTNAP2, COL9A3, CORO2B, CPEB1, CR2, CSF3R, CSRNP2, CYB561A3, DCLK2, DCLRE1C, DEGS2, DENND5B, DHFR, DIPK1A, DIS3, DNMBP, DOCK7, DPP4, DPP8, DSP, EBF1, ETF1, EVC, FAM114A2, FAM169A, FAM174B, FAM24B, FAM3C, FARP1, FCMR, FIP1L1, FOXK2, FOXP1, FRMD4B, GFOD1, GPD2, GRHPR, GSTM1, H1-2, H2BC12L, HDAC9, HGD, HLA-DQA1, HS3ST1, IGF2BP3, IGSF3, IKZF3, IL17RB, IRAG2, IRF4, IRF8, KCNAB1, KCNG1, KCNH8, KIF22, KLHL7, KMO, KSR2, LARGE1, LCN10, LHPP, LIN54, LPL, LTB, MACROD2, MAPK8IP3, MARCHF3, MARVELD2, MCFD2, MCM6, METTL8, MFAP3, MIS12, MMP14, MSI2, MVK, MXRA7, MYO18B, MYO1D, MYO1E, NDUFA6, NGLY1, NME7, NSMCE1, NSRP1, NTNG1, PARP11, PARP12, PCDH9, PDE7B, PEBP1, PEMT, PKIG, PLEKHG1, PLPP3, PMEPA1, POFUT3, POLR1B, POT1, POU2AF1, PPIL2, PSD3, PTPN2, PTPN22, PTPRE, PTPRO, RAB30, RALGAPA1, RAPGEF3, RASGEF1B, RASGRF1, RASGRP3, RGS7, ROR1, RPLP0, RRAS2, RUFY2, SCP2, SDK2, SETBP1, SFMBT1, SH3BP5, SH3PXD2A, SKP1, SLC48A1, SNX8, SOBP, SPIB, STAMBPL1, STUM, SUN1, SUPT5H, SUSD1, TAGLN, TCF4, THRAP3, TIAM2, TIMELESS, TLE1, TMEM268, TMEM8B, TMEM94, TOP1MT, TOX2, TP53I11, TP53I13, TRAM2, TRIM2, TSBP1, TSPAN13, TSPOAP1, TTN, ULK4, URGCP, USP28, VEZT, VOPP1, VWA3B, WDR11, WNT5B, XRCC4, ZBTB32, ZC3H14, ZFYVE19, ZFYVE26, ZNF480, ZNF540, ZNF544, ZNF566, ZNF644, ZNF875, ZSWIM5

Column: 41380_2022_1525_MOESM6_ESM.xlsx-Table_S14-Unnamed_3
Caption: gene organized by cluster. Additional results for other cell types can be found in **Supplemental Tables**  Supplemental Tables
Genes (216): ABCA9, ABCG1, ACY1, ADAMTS6, ADD3, ADTRP, AEBP1, AFF3, AHNAK2, ALDH5A1, AMFR, ANGEL1, AP1S3, APOD, ARHGAP24, ARHGAP44, ARHGEF10, ATXN1, BANK1, BCAR3, BCAS3, BCL2, BEND4, BICD1, BKGD, BLK, BLNK, CACNB2, CAMK2D, CARS2, CCND1, CD200, CD22, CDCA7L, CDK14, CDK5RAP1, CELSR1, CERS4, CFAP410, CFAP70, CLMB, CLNK, CNTNAP1, CNTNAP2, COL9A3, CORO2B, CPEB1, CR2, CSF3R, CSRNP2, CYB561A3, DCLK2, DCLRE1C, DEGS2, DENND5B, DHFR, DIPK1A, DIS3, DNMBP, DOCK7, DPP4, DPP8, DSP, EBF1, ETF1, EVC, FAM114A2, FAM169A, FAM174B, FAM24B, FAM3C, FARP1, FCMR, FIP1L1, FOXK2, FOXP1, FRMD4B, GFOD1, GPD2, GRHPR, GSTM1, H1-2, H2BC12L, HDAC9, HGD, HLA-DQA1, HS3ST1, IGF2BP3, IGSF3, IKZF3, IL17RB, IRAG2, IRF4, IRF8, KCNAB1, KCNG1, KCNH8, KIF22, KLHL7, KMO, KSR2, LARGE1, LCN10, LHPP, LIN54, LPL, LTB, MACROD2, MAPK8IP3, MARVELD2, MCFD2, MCM6, METTL8, MFAP3, MIS12, MMP14, MSI2, MVK, MXRA7, MYO18B, MYO1D, MYO1E, NDUFA6, NGLY1, NME7, NSMCE1, NSRP1, NTNG1, PARP11, PARP12, PCDH9, PDE7B, PEBP1, PEMT, PKIG, PLEKHG1, PLPP3, PMEPA1, POFUT3, POLR1B, POT1, POU2AF1, PPIL2, PRAG1, PSD3, PTPN2, PTPN22, PTPRE, PTPRO, RAB30, RALGAPA1, RAPGEF3, RASGEF1B, RASGRF1, RASGRP3, RGS7, ROR1, RPLP0, RRAS2, RUFY2, SCP2, SDK2, SETBP1, SFMBT1, SH3BP5, SH3PXD2A, SKP1, SLC48A1, SNX8, SOBP, SPIB, SPON1, STAMBPL1, STUM, SUN1, SUPT5H, SUSD1, TAGLN, TCF4, THRAP3, TIAM2, TIMELESS, TLE1, TMEM268, TMEM8B, TMEM94, TOP1MT, TOX2, TP53I11, TP53I13, TRAM2, TRIM2, TSBP1, TSPAN13, TSPOAP1, TTN, ULK4, URGCP, USP28, VEZT, VOPP1, VWA3B, WDR11, WNT5B, XRCC4, ZBTB32, ZC3H14, ZFYVE19, ZFYVE26, ZNF480, ZNF540, ZNF544, ZNF566, ZNF644, ZNF875, ZSWIM5

Column: 41380_2022_1525_MOESM6_ESM.xlsx-Table_S15-Table_S15_deQTL_Containing_Genes_Overlapping_with_eQTL_genes_in_Brain_Tissues
Caption: gene organized by cluster. Additional results for other cell types can be found in **Supplemental Tables**  Supplemental Tables
Genes (43): ACTR8, AHI1, APBB2, APOD, BCL2, BLK, CCDC50, CELSR1, CERS4, COL9A3, CORO2B, CPEB1, CYB561A3, DERL2, DNAJB2, DNMBP, HDAC7, HDAC9, IKZF3, IL17RB, KCNAB1, KMT2B, MARVELD2, MIS12, MSI2, MYO1E, NME7, RAD17, RALGAPA1, RAPGEF3, ROR1, SFXN4, SLC48A1, SPON1, SUN1, TCTN1, TMEM138, TSBP1, TUBA4A, UBR4, ULK4, USF1, ZBTB32
